Paper: PMC4722680
Gene lists read by software from the paper's tables and supplementary files (Rummagene). Names were converted to human gene symbols, whatever the organism studied; row order is not kept.

Column: 12967_2016_778_MOESM3_ESM.xls-Sheet1-Unnamed_6
Genes (28): GSTP1, ZNF423, SLC28A1, ABCB1, FGFR4, MTHFR, SOD2, IGF1, CDA, NQO1, CBR3, ABCC4, ABCC2, SLC22A16, EPHA5, DPYD, ERBB2, FCGR2A, CYP19A1, CYP3A5, CBR1, LRMDA, CYP1B1, CYP1A1, CYP2C8, NQO2, ESR1, CYP2C19

Column: 12967_2016_778_MOESM2_ESM.docx-0-Gene
Genes (46): FZD3, ABCC2, AKR1C3, FGFR4, FCGR2A, GSTP1, LRMDA, TSPYL5, SOD2, ESR1, NQO1, ERBB2, CYP1A1, CYP19A1, FCGR3A, CYP2B6, CYP2D6, CCND1, CYP2C8, RRAS2, SLC28A1, DHFR, ZNF423, CYP1B1, ABCC4, CYP3A4, TYMS, DPYD, SLC22A16, NOS3, IRS1, TCL1A, CBR3, CES2, NQO2, EPM2AIP1, CDA, RRM1, CYP1A2, ABCB1, IGF1, CYP2C19, FGD4, IGF1R, EPHA5, IGFBP3
